Source: Rummagene, which extracts columns of genes from supplementary tables. Genes are given as human symbols even where the study used another organism, and not in the table's order.

Genes (8): CCL22 CSF2 CXCL10 IL1B IL33 PPARG TSLP ZC3H12A
Column: v1.xml-Table_1-Gene_symbol

Paper: PMC11951212
